Paper: PMC5415178
Gene lists read by software from the paper's tables and supplementary files (Rummagene). Names were converted to human gene symbols, whatever the organism studied; row order is not kept.

Column: pone.0176952.s001.xls-nMDS_plots-density_on_vs_off_tubes
Caption: Raw data.(XLS)  Click here for additional data file
Genes (18): FAU, PSMD1, RPS13, RPS15, RPS16, RPS17, RPS18, RPS19, RPS20, RPS21, RPS23, RPS24, RPS25, RPS26, RPS27, RPS28, RPS29, RPS5
